Paper: PMC7550673
Source: Rummagene, which extracts columns of genes from supplementary tables. Genes are given as human symbols even where the study used another organism, and not in the table's order.

Column: fgene-11-570530.nxml--Unnamed_0; fgene-11-570530.nxml--Gene
Caption: The roles of these 7 genes in melanoma and hypoxia responses were described in **Table 2**  The roles of 7 genes in melanoma and hypoxia responseABCA12PTK6FERMT1GSDMCKRT2CSTASPRR2F
Genes (7): ABCA12, CSTA, FERMT1, GSDMC, KRT2, PTK6, SPRR2F
